Paper: PMC6607224
Gene lists read by software from the paper's tables and supplementary files (Rummagene). Names were converted to human gene symbols, whatever the organism studied; row order is not kept.

Column: ol-18-02-1207.nxml--Unnamed_0
Caption: The HRs and P-values were calculated for the 12 genes in the survival analysis (**Table V**)  Survival analysis of hub genes for RFS in patients with TNBCGeneAPCATRXCHD1CHD9COL4A3BPDCP2DMXL1KIAA1033RAPGEF6TRIM23TTC37ZFYVE16
Genes (12): APC ATRX CERT1 CHD1 CHD9 DCP2 DMXL1 RAPGEF6 SKIC3 TRIM23 WASHC4 ZFYVE16
